Paper: PMC6688344
Gene lists read by software from the paper's tables and supplementary files (Rummagene). Names were converted to human gene symbols, whatever the organism studied; row order is not kept.

Column: 12906_2019_Article_2611.nxml--Target_genes
Caption: Taq polymerase (Kapa Biosystems, Woburn, MA, USA). The primer sequences are as follows Table **1**  Primer sequence for RT-PCR analysisTRAPNFATc1c-FosRANKCA2CTKMMP-9CTRGAPDH
Genes (7): CA2 CALCR GAPDH MATK MMP9 TNFRSF11A TRAP
